Paper: PMC4357057
Source: Rummagene, which extracts columns of genes from supplementary tables. Genes are given as human symbols even where the study used another organism, and not in the table's order.

Column: 12014_2015_Article_9077.pdf-1-Gene_Name
Genes (10): IGF1, IGF2, IGFALS, IGFBP1, IGFBP2, IGFBP3, IGFBP4, IGFBP5, IGFBP6, IGFBP7

Column: 12014_2015_Article_9077.pdf-3-Gene_Name
Genes (9): AHSG, CNDP1, CPN2, ECM1, HRG, INHA, THRB, TIMP1, VNN1
